Paper: PMC12097016
Source: Rummagene, which extracts columns of genes from supplementary tables. Genes are given as human symbols even where the study used another organism, and not in the table's order.

Column: ADVS-12-2408992-s001.docx-1-Antibody
Genes (12): PCNA, IL10, STAT6, IRF4, AKT1, CD80, MRC1, MMP2, CD68, IL6, KLF4, GAPDH
